Paper: PMC8298711
Source: Rummagene, which extracts columns of genes from supplementary tables. Genes are given as human symbols even where the study used another organism, and not in the table's order.

Column: 41419_2021_Article_4015.nxml--Gene_symbol
Caption: clinical data and expression levels of 160 autophagy-related circRNAs in PCa samples (Supplemental Fig. S**2**)  Recent studies of five autophagy-related circRNAs and their corresponding host genesHPS5CORO1CGLSARHGEF12MKLN1
Genes (5): MKLN1, ARHGEF12, CORO1C, GLS, HPS5

Column: 41419_2021_4015_MOESM2_ESM.xlsx-1199_circRNAs_with_FPKM_0_5-Host_gene_of_circRNA
Caption: rate (FDR) < 0.05), which included 34 upregulated and 843 downregulated circRNAs (Supplemental Fig. **S1**)  Supplemental Table 1
Genes (849): CEP192, SMC1A, SLTM, DENND4C, PLPBP, MALT1, ZNF532, CCT3, DDX3Y, RIPK1, POMT1, NRIP1, RAPGEF5, CANX, PHIP, GOLM2, ARHGAP26, TRIP12, SLC33A1, PUM1, SPICE1, GOLGA1, ZNF577, UGGT2, SENP2, LMBR1, ASXL1, SKIL, LARP1B, LARP4, DNAJB12, FTO, SLC39A8, SUCO, MID2, STK39, TERF2, KLHDC10, HIPK3, TM9SF3, BACH1, ABHD2, RNF19B, PPP6R2, EIF4G3, MKLN1, PCCA, AGK, PLEKHM1, GPBP1, LPGAT1, CBFA2T2, TDRD3, EP300, PHC3, ERCC6L2, GFM2, ATM, ZCCHC7, NFATC3, RHBDD1, DNAJC3, PARP8, AASS, AAGAB, SLAIN2, CAMLG, DMXL1, RAB11FIP1, FOXJ3, NIPBL, CDK8, PPWD1, GIGYF2, FBXO7, SLCO5A1, MTHFD2L, SCAF8, UCHL3, LINS1, EPHB4, PIKFYVE, ASAP1, ZC3H7B, ZNF638, SEMA3C, QSER1, UBE2D2, CCDC40, CSNK1G3, ARHGAP32, MIER1, FOXK2, CARNMT1, MYOF, UHRF2, MSH3, ATXN2, RARS1, PLPP1, SOBP, FRYL, CUL5, RBM39, NAALADL2, UBE2Q2, CUL3, ZNF483, FAT1, BICD1, CLNS1A, TMEM135, DNAI4, SATB2, RALBP1, EYA1, FBXO9, PPP1R13B, STT3B, PMS1, NEDD4L, SIPA1L1, STK40, NPHP1, ESYT2, ATP9B, FAM228B, PHF21A, FANCL, YY1AP1, TLK1, MAP3K4, ORC4, SETBP1, FGD4, TMED2, PHKB, REPS1, SMAD5, PAN3, WWC3, MED13, MANBA, MAP2K4, LRCH1, ELF2, MAN1A2, ATP2B4, VPS35L, G3BP1, ACAP2, CLASP1, DOCK1, RTN4, TMEM165, CCDC126, PRIM2, APOOL, OTUD4, CCZ1, URI1, KANK2, GIN1, CWF19L2, SETD3, TANC1, KIDINS220, CRPPA, FCSK, BRAF, UBR5, ASPH, ATXN10, SFMBT2, EFCAB13, PTK2, STK3, CAMSAP2, NRDC, GCN1, SDCCAG8, VAPB, ESRP1, AFDN, SRCAP, DGKD, TNPO3, ELP3, CHMP5, XPNPEP3, STAM, SMO, ERBB2, AKAP7, KCNN2, LPAR1, CTCF, GOLPH3, RPRD1A, PDE4D, RPA1, FAM13B, TTBK2, TEX9, ARFGEF2, AFF3, SLC25A24, FUT8, PTPN13, PPP4R1, SWT1, DDI2, TRNT1, N4BP2L2, CDYL2, SLC25A16, NUP98, TRAF5, MFSD8, MITD1, ACYP2, RILPL1, COPA, CHD1L, UBAP2, KIF3B, PAIP2, ZNF292, METTL6, SPIDR, SMARCC1, TNPO1, TMTC2, IDE, SEC11A, BMPR1B, SHANK2, ASH1L, PTPN12, YTHDF2, SIRT5, ADGRA3, PPP1CB, TNFRSF21, XPO1, PDHX, IQGAP1, ACVR2A, SLK, PICALM, CUX1, HIPK2, RBM23, MAP7, SHOC2, ANKS1B, WAC, BOC, MIGA1, RAB3D, ATP2C1, QKI, CDK14, RBM6, PLEKHM3, SHPRH, SPAG16, SETDB2, ETFA, SLC39A10, BABAM1, CLK1, CHD6, RIMS1, RNF10, LRP6, SBDS, MYO9B, TASOR, USP25, SCYL2, TMEM138, GON4L, ZFAT, RLF, NEK4, BCLAF3, PRDM5, MAPKAP1, GLS, FGGY, ZBTB44, SRBD1, RNF138, CAMSAP1, VWA8, IFNGR2, TTC28, MTR, ILKAP, CDYL, PHF7, MIB1, POLI, CEP70, MFN2, PRUNE1, KMT2E, DISC1, USP7, MAP3K1, HIBADH, MYO10, ELMOD3, NFIX, BMP1, SNX13, RPAP2, UNC13B, ZDHHC21, BPTF, GUCY1A1, NCOA2, CLPX, KLHL24, SMAD2, OMA1, NUDT4, ZCCHC2, COA1, METTL3, FKBP8, DNAJC16, NBAS, ANKH, TM7SF3, SMC3, ZKSCAN1, AMOTL1, ANKRD17, TBC1D1, DYNC1H1, KDM8, HAGH, PDE3B, RSL1D1, STAU2, PLEKHM2, ATP6V0A1, BDP1, RUSC2, TUSC3, EMC2, UBAP2L, SUZ12, RANBP9, AATF, EVI5, AMY2B, RNF38, SLC15A4, GPHN, TOP1, UPF2, TTLL7, TUBGCP3, CCDC66, PAK1IP1, FARS2, KRIT1, SNX11, AKR1A1, HOOK3, TAOK3, CRBN, TMEM245, CAPRIN1, NMRAL1, PSEN1, TMEM181, PPP3CA, FNDC3A, UIMC1, ACSM1, ERC1, MAML3, SPG11, DENND1A, ARL13B, SNRK, FIP1L1, VPS13C, SCAF11, EEF1AKMT1, KPNA5, CHD9, COG3, LRBA, VIRMA, IKBKB, BRWD3, RNF216, CD2AP, TTC39C, CCDC125, PHF12, KANK1, NUP54, CDK13, CFLAR, SCLT1, PPP4R3A, PGAP3, RIMS2, GLG1, UTRN, LUZP2, USP3, NOLC1, RBPMS, AMD1, AMACR, ZBTB46, SETD2, PTGR1, FBXW7, ZMYM4, SLC38A1, RNF149, DYRK1A, DENND1B, ATXN1, GLIS3, USP14, KIAA0319L, GAPVD1, AKT3, SCAP, UBE2K, SEC62, IGF1R, TIMMDC1, ARHGAP10, SPPL3, CWC27, UBE2G1, ADAM22, GRHPR, CDC14A, ACSL3, PIK3R3, SCNM1, DNA2, ZNF236, UBQLN1, MCCC1, TMEM268, MRRF, LRCH3, WDR20, SMG1, DNAH5, FGFR2, HERPUD2, SIPA1L3, USO1, PHLDB2, TRAPPC8, PEX6, BBS9, ARAP2, TMOD3, INTS6L, SNTB2, UBAC2, BANP, SLC4A4, PRMT5, EPB41L5, TMCC1, DCUN1D4, PIP5K1C, IGF2R, CCSER2, CCDC7, MARCHF6, WDR41, ZNF608, SLC12A2, ENGASE, SCFD1, KTN1, PDXDC1, DHRS3, LCLAT1, HTT, DBP, FCHO2, AXL, VAMP3, SPECC1, PLOD2, NECTIN3, TTC6, PTPN4, ANKRD12, CHD7, FAM193B, SLC8A1, KHDC4, ANKHD1, YPEL2, RDH11, GCAT, TRIM33, UBXN7, SPATA7, PALS1, CAMKK2, IFT46, PCM1, MAPK8, INTS2, BUD23, MTUS1, ANKAR, C1orf116, CCDC9, FOXP1, SOS2, GABPB1, AKAP10, ABCC4, KANSL1L, XRN1, RAB18, MBOAT2, UBR2, PRIMPOL, MED13L, NUDC, PDCD11, EHBP1, SP100, ZFX, GREB1L, ZNF800, FBXW4, FAM120A, NIPSNAP2, ITFG2, BARD1, COX5A, CSPP1, ALMS1, SLC37A3, RAB23, DOP1B, TLCD4, ZNF148, YAF2, CAPZA1, CLIP1, SOX13, ATP9A, NEMF, CLASP2, USP9Y, PAK2, NEK9, DNAH14, ASH2L, APPL1, SLC60A2, PRRC2B, BACE2, ZZZ3, SLC43A1, FAM114A2, TMEM87A, WDR7, SEC31A, SPG21, GULP1, HABP4, AGTPBP1, ZFHX3, COCH, PDCD4, DHX34, HP1BP3, ATP11B, DCAF6, LEPROTL1, MARK4, HNRNPM, SENP6, FBXL13, PAPSS1, SLF2, DDX17, MRPS35, BRD10, AFF1, TCEANC, COBLL1, MAP3K5, PDS5A, NSD1, ERBIN, SHKBP1, ARHGEF12, SAFB2, UBXN2A, ERI3, ALDH1A2, BAZ1A, PSMA7, UBE3A, PSD3, CCDC91, HAT1, RELL1, ZNF208, C6orf136, TMC5, CCSER1, NPAT, BNC2, SGMS1, SLX4IP, OGA, HOMER1, BIRC6, BTBD7, CARF, SPATA6, N4BP1, XRN2, CTBP1, PTPRA, TBCEL, PTP4A2, EPS15, GLIS2, ADARB1, HERC1, USP48, CRKL, MCTP2, SNX25, LIFR, REPS2, ANKRD13C, VMP1, RUFY2, SMARCA5, ZDBF2, DYM, RPRD1B, CLEC16A, KDM1A, VPS13A, CCDC90B, CPSF6, TAX1BP1, SVIL, VPS13D, REXO4, ZNF652, PRDM2, MEMO1, ZBTB11, CHPT1, ATP5F1C, NDUFA10, AFF4, TOM1L1, ORC5, ZNF827, ATP8A1, FNDC3B, PTPRM, SLC11A2, KMT2C, PNN, DDX21, ARFGEF3, ARID1A, CEP128, PDE8A, ACACA, STX6, SLC22A3, HYCC1, MAPK1, SLAIN1, EEFSEC, LZIC, IBTK, FAT3, AGGF1, GPBP1L1, LDLRAD3, GSE1, NFAT5, TET1, APLF, FAM135A, BMPR2, KDM4B, MIPOL1, MVP, NPEPPS, ZSWIM6, EXOC6B, RFC1, MCCC2, CNOT6L, CDC14B, RSRC1, FOXO3, ATAD2B, SANBR, LONP2, DGKE, NDUFS1, PRPSAP1, HPS5, NUP42, METTL8, RBM33, FGD6, R3HDM1, NFIB, FOCAD, SLC25A26, CEP350, BTBD10, TMPRSS2, PDE5A, RCAN3, RHOBTB3, RANBP2, TXNDC16, PIK3C3, UXS1, UBA2, ANKIB1, UTP18, RAB6A, MAPK9, SRSF4, ELK4, PPA2, RNF13, TSN, ZFAND6, TPST1, NAB1, HECTD1, KANSL1, DHDDS, HUWE1, CSGALNACT2, SOD2, RSF1, SLC30A7, AEBP2, FARSA, ACP3, EML5, ZMYND11, ICA1, ECPAS, STRN3, BBX, UGP2, SPECC1L, RERE, PI4KB, ATRNL1, SUMF1, USP33, ARL8B, TET2, MAML2, SCMH1, CCDC134, ARHGAP12, TUT7, ZBTB20, GPATCH2L, CCT2, BRWD1, RNF169, TRIT1, HDAC9, ABCC1, MINDY3, RANBP17, PARD3, MAP4K3, MYO9A, PRKD3, VRK1, NFX1, PPFIA1, PHF8, GRHL2, ITPKC, INTU, ERGIC1, CREBBP, TJP1, GRK3, KLHL8, CDK17, ZNF362, RPS6KC1, RAB3IP, ZFY, ATXN7, SUCLG2, TFDP2, HADHB, GALK2, GPATCH1, DDX6, HNRNPC, KCTD3, RYK, LMTK2, NDUFB2, GDI2, CRIM1, SAMD4A, RREB1, STXBP4, CORO1C, FCHSD2, CERS6, REV1, SDK1, TUT4, CGNL1, MGA, MAN2A1, PCMTD1

Column: 41419_2021_4015_MOESM2_ESM.xlsx-877_differential_circRNAs-Host_gene_of_circRNA
Caption: rate (FDR) < 0.05), which included 34 upregulated and 843 downregulated circRNAs (Supplemental Fig. **S1**)  Supplemental Table 1
Genes (664): APPL1, SLC25A24, EED, EFCAB13, MAPK8, KANSL1L, MBNL1, SGPL1, ADD3, GOLGA4, STK3, UXS1, SOX13, TEX9, POF1B, STAG1, RBM14-RBM4, EDC3, CCDC134, DENND2A, PHACTR4, MIGA1, RAB6A, PHLDB2, BOC, UBE2D2, RPRD1B, SMTN, SLC8A1, BRAF, FAT3, SELENOI, CALD1, AP3S2, CHD1L, ELP3, PGAP1, TXNRD3, RAB23, MRRF, EEA1, GAPVD1, NHLRC2, BTBD7, ZBTB20, PATJ, USP48, ECE1, CDIN1, SLC30A7, FANCL, MAP3K4, RBPMS, ANKAR, PAPOLA, SEMA3C, ATXN1, CCSER2, SUMF1, UBE4B, ERMARD, ELF1, STXBP4, PCDH7, HECTD2, ARHGAP5, TEX2, INTS6L, PHACTR2, SLC25A26, PIK3C2A, ZBTB44, ARHGAP10, GALK2, RANBP17, TENM3, ATP11C, EVI5, TBCK, TNPO3, ANKHD1, ZNF680, HERC4, SPIDR, DCP2, USPL1, PNISR, PDE5A, DDX17, BARD1, DEK, CACNA1C, ITCH, CEP95, ZCCHC4, EHD2, RSF1, MAP3K5, MKLN1, MYH9, CACNB2, ANO5, MAP2K4, N4BP2L2, ALDH1A2, AQR, LRRFIP2, KPNB1, TUBGCP3, CHSY1, VCL, KATNAL1, PPP1R12A, TBC1D1, TNIK, POLI, CLNS1A, STT3B, PRKCB, EPHB4, NF2, DAB2, ESRP1, NDUFA10, OXCT1, FBXL5, ATXN10, DCUN1D4, MIMS1, CREB3L1, SVIL, HIPK2, SAV1, EPB41L5, UQCC1, PSMD5, SETD2, ARHGEF12, C2orf42, GREB1L, SNX13, SEC31A, MGA, GSPT1, MYOCD, HP1BP3, SYNE1, MTR, CTNNA1, SLC2A13, MPPED2, RNF217, RNF180, SH3PXD2A, HERC2, GLIS2, DDX3Y, NFATC3, PREX2, PPP4R3A, RBMS3, CEP70, PAK2, TAB2, ZNF827, FTO, TMTC2, TRIP12, GON4L, RNF216, MID1, DHRS3, KTN1, ZBTB11, STON1-GTF2A1L, CFLAR, PUM1, CRKL, SCMH1, REV1, CLIP2, XPNPEP3, EYA1, PRKCD, MICU1, BBX, SDCCAG8, SYNE2, GIGYF2, UBA2, NBAS, KCTD3, DYNC2I1, PLEKHA5, DMD, HIF3A, CLOCK, GLIS1, EPB41L2, SPATA6, MYCBP2, DHX36, ME2, TRIP10, NUP54, ZSWIM5, QKI, CHD6, TRIM2, TNFRSF19, FAM13B, LUZP2, GPATCH2L, C8orf76, NSD1, NEMF, ECSIT, NRDC, COG2, ZZZ3, TENT2, ABI2, METTL6, VDAC3, HIF1A, PPP3CB, PDCD4, MAGI1, SBF2, TMEM181, ATM, PTPRM, ITGA1, STOX2, GLRX3, STK33, LARP4, SPATA7, SOBP, MYO9A, ARHGAP28, TMEM165, UBR2, BMP1, CEP112, NT5DC3, CORO1C, ASH2L, TMCC1, RNF111, CGNL1, CHPT1, BMPER, ILKAP, SLC38A1, PRUNE2, UIMC1, SEMA4B, COCH, NRXN3, EPN2, NAPB, FOCAD, CAMSAP1, ERI3, BRWD1, ZNF208, TAF1, SLC25A16, MSRB3, PDE8A, BAZ2B, ZSCAN26, CCDC14, VMP1, TRIM33, GPR161, GPR75-ASB3, RNF138, KMT5B, SAMD4A, SEC63, RASA2, DNAAF5, CPQ, HTT, CAMKK2, MAML2, SOCS7, MSH3, SNRK, CDC42BPA, ITGA8, CSDE1, DOP1B, FAT1, SSX2IP, PER3, FAM120B, BBS9, MAN1A2, HERPUD2, RPRD1A, SENP6, ARID1B, VPS35L, EPHA3, QSER1, UBAP2, HECTD1, TRPM7, HUWE1, PLEKHH2, MFN2, BACH1, THSD1, HMGCLL1, CDK14, PALLD, UBXN7, FGFR2, HOOK3, SEC11A, CLASP1, NTNG1, MAML3, CARM1, EEF2K, MEF2A, SORBS1, MBTD1, MYO9B, LMBRD1, SLC25A43, OGG1, MTCL1, ZSWIM6, ADRA1A, TACC1, ROR1, KIAA1958, PRMT5, GALNT17, ESYT2, DNAAF11, BNIP2, ATRNL1, BIRC6, PHF20, IGF2R, AAGAB, NEK7, ZNF532, DENND4C, FBXO7, NID1, UBE3A, ZMYM4, FGD6, HIBADH, FGGY, FOXP1, BTBD10, BAZ1A, RIC8B, ZNF451, PDE4D, HMGCL, MIER1, RICTOR, PPP4R1, HYCC1, THSD4, KLHL2, BNC2, NIPSNAP2, ASH1L, GSE1, CEP128, ZZEF1, PLCE1, INTU, ZFYVE26, ZNF236, MRS2, DYNC2H1, LPGAT1, ERCC6L2, PRDM5, TTC28, ZFHX3, MTMR10, EYA3, PPA2, MARCHF6, KANSL1, MEIS3, FIP1L1, ABCC4, USP42, TTBK2, AMBRA1, SPICE1, MFSD8, PCM1, ATF2, PRRC2C, RLF, TBCD, AFF2, NAA16, CACTIN, CLIP1, MYH11, ZNF398, PAFAH1B2, PLEKHM2, SWT1, RSRC1, ZFX, TSEN2, MRPL47, CLIP4, RIPK1, WDR7, MAN2A1, UBXN2A, IBTK, DPY19L1, ITFG2, AGAP1, VRK1, UQCRC2, SUCO, FAM169A, TM7SF3, STXBP5L, HNRNPLL, UBR3, FBXW4, LRCH3, MAP7, TRPC1, RBMS2, MANBA, MRPL2, CCDC7, ACACB, ZNF81, XRN2, REV3L, ZNF577, CCDC126, ARID2, GCLM, MINDY3, LTBP1, PALM2AKAP2, APBB2, PITPNB, CREBBP, CARF, ZNF148, ZNF652, ZNF483, UGP2, ZBTB40, LONP2, TSPAN15, TDRD3, SLC30A6, KDM1A, PHF21A, C1orf116, PPP6R3, REPS2, SPPL2A, ORC4, TPCN1, MAGI2, KANK1, SLCO2A1, CHD9, PARD3, PAK3, SCLT1, SPAG16, GLI3, RAB31, PSME3IP1, RMDN3, BFAR, KDM5A, RBM39, GLIS3, CCDC91, DYM, TMEM116, PPM1D, ANO4, ERBIN, LRRFIP1, RTN4, ASPH, MVB12B, SETBP1, TANC1, EXOC6, RNASEH2B, STX6, FNDC3A, MORN2, ST6GALNAC6, XPR1, CDC73, RPAP2, PLOD2, PHKB, MYOF, HPS5, AEBP2, MBOAT2, DYNC2LI1, PCCA, ANKRD17, SYTL3, PPP3CC, PALS1, PSEN1, CD44, HABP4, VPS35, KLHL24, IQGAP1, SCYL2, MTUS1, BRD10, ITGA7, TASOR, COL21A1, RSU1, LRCH2, EIF4E3, ADAMTS17, AFG2A, TJP1, MARK4, ALS2, VPS13A, COQ8B, PARVA, PICALM, FAM228B, CMTM3, CTC1, SEMA3D, UBQLN1, PARM1, CBFA2T2, CRIM1, BIVM, FBXL13, TXLNG, CTBP1, CDC14B, DNAJC1, WWC3, ETV6, SHOC2, SLC22A3, TMPRSS2, ADGRD1, DDX6, APLF, GLS, ABHD2, CUL5, ATF6, USP14, PEX3, YY1AP1, PEX1, PDE11A, FOXJ3, MLYCD, UBR1, FUT8, ATP2B4, ZC3H12C, CAPZA1, IRAK3, SIRAL2, ZCCHC17, RUSC2, GSK3B, ACVR2A, SMAD5, TUT4, B3GLCT, HDAC9, PIAS1, ELF2, TTC39C, USP22, ZBTB1, FBXL17, TNFRSF1A, PKN2, ZCWPW2, PTP4A2, PTPRA, GNAI2, ERC1, KITLG, LRP6, GABPB2, LPP, VWA8, TPP2, SLC4A4, DYRK1A, DNAJC16, METTL8, PHIP, SFMBT2, MNAT1, CACHD1, MROH7, ZNF292, TRPS1, GOLM2, AMACR, WDR1, BRWD3, MOB1A, ZC3HC1, PTK2, SDK1, CERS6, NIPBL, CCZ1B, CERCAM, DCLK2, FCHO2, ANTXR2, DENND4A, PAPSS1, RGS22, RAB7A, ZNF638, CASK, CAMK2G, CEP43, ZNF687, NEXN, PDE4B, CREBRF, SCAF8, HIPK3, GFM2, COPZ2, TMTC3, KLHDC1, CAPN7

Column: 41419_2021_4015_MOESM2_ESM.xlsx-347_overlapped_circRNAs-Host_gene_of_circRNA
Caption: rate (FDR) < 0.05), which included 34 upregulated and 843 downregulated circRNAs (Supplemental Fig. **S1**)  Supplemental Table 1
Genes (289): FAT1, SNX13, HERPUD2, VWA8, TDRD3, MAP7, MFSD8, SOX13, RPRD1B, PHF21A, ACVR2A, ERC1, CCDC126, ORC4, ELP3, HOOK3, VPS35L, IGF2R, TMEM181, SMAD5, ZSWIM6, ITFG2, CHD1L, SAMD4A, HIBADH, GFM2, SLC25A24, FNDC3A, MBOAT2, NUP54, CEP128, SEMA3C, USP14, ILKAP, CAMKK2, PPP4R3A, UBA2, KLHL24, DYRK1A, SLC25A26, FCHO2, APLF, SLC38A1, NBAS, MTUS1, KCTD3, RIPK1, MAML2, CHPT1, CERS6, RBPMS, TJP1, SFMBT2, ASPH, SOBP, CREBBP, PCCA, QKI, BNC2, PTPRA, RLF, FAT3, SLC25A16, LUZP2, HYCC1, MAP2K4, EVI5, ABCC4, PTK2, TMEM165, CTBP1, BIRC6, MFN2, CHD9, MARK4, SLC30A7, GPATCH2L, SVIL, REPS2, WDR7, IBTK, CLNS1A, ESYT2, ZBTB11, ATP2B4, MAP3K5, MGA, CGNL1, LPGAT1, SPAG16, ZZZ3, SLC22A3, NDUFA10, DNAJC16, RNF216, MAP3K4, MRRF, CBFA2T2, RUSC2, GREB1L, GIGYF2, KDM1A, PICALM, PCM1, PUM1, INTS6L, MIGA1, SPICE1, CCDC91, TRIP12, DOP1B, UBE3A, SCMH1, ZNF652, TTC39C, ANKAR, DCUN1D4, TUBGCP3, PPP4R1, SCAF8, ZNF577, PTP4A2, CCDC7, LRCH3, ZNF827, QSER1, UBXN2A, LARP4, N4BP2L2, C1orf116, FUT8, CDC14B, TASOR, SETD2, AEBP2, CCSER2, FOCAD, UXS1, TTBK2, HP1BP3, SNRK, MANBA, ARHGAP10, METTL6, VMP1, BRWD3, MIER1, PHLDB2, SWT1, ERI3, FTO, TMPRSS2, EPB41L5, CRIM1, NSD1, ZNF208, TUT4, BRWD1, NEMF, ANKHD1, MINDY3, UBQLN1, DDX6, LONP2, FOXP1, BBX, RPAP2, UIMC1, PDE5A, CLASP1, ELF2, TEX9, MTR, CEP70, SDK1, GALK2, RAB23, NFATC3, SETBP1, BMP1, BAZ1A, KANSL1L, PDCD4, KANK1, DENND4C, FBXL13, CAPZA1, FAM228B, ZNF638, FGGY, LRP6, ZBTB44, WWC3, BTBD10, BBS9, FBXW4, FGD6, EFCAB13, MAN2A1, SCLT1, EPHB4, ATRNL1, ATXN10, DDX17, HTT, ABHD2, TNPO3, FOXJ3, PRMT5, HIPK2, MAML3, RAB6A, STT3B, SLC4A4, STX6, SEC11A, XPNPEP3, FGFR2, DYM, GSE1, PHIP, ZNF148, COCH, RTN4, MYO9B, EYA1, RBM39, GAPVD1, CARF, GLIS2, CAMSAP1, SHOC2, ZNF292, TMTC2, RSF1, TBC1D1, TMCC1, PRDM5, UGP2, TANC1, IQGAP1, AAGAB, RSRC1, TTC28, MARCHF6, PPA2, ARHGEF12, CORO1C, ESRP1, UBAP2, FANCL, BRAF, SENP6, BACH1, ZFX, ASH1L, VRK1, MAPK8, SUCO, MYOF, BOC, APPL1, SLC8A1, ZNF483, RPRD1A, TRIM33, GLS, ALDH1A2, MSH3, GLIS3, CRKL, SEC31A, HPS5, DDX3Y, INTU, MKLN1, PLEKHM2, PHKB, BRD10, SPATA7, SCYL2, BARD1, PLOD2, KTN1, AMACR, METTL8, ZNF532, HECTD1, KANSL1

Column: 41419_2021_4015_MOESM2_ESM.xlsx-210_autophagy-related_mRNAs-Autophagy_related_gene_symbol
Caption: rate (FDR) < 0.05), which included 34 upregulated and 843 downregulated circRNAs (Supplemental Fig. **S1**)  Supplemental Table 1
Genes (209): ULK1, PRKCD, CAPN1, CAPNS1, RAB33B, GRID1, RELA, ATG4D, IKBKB, SPNS1, ERN1, SUPT20H, ATG9A, ATG12, ITGB1, VEGFA, ARNT, KIF5B, TBK1, ATG13, CFLAR, DAPK1, ATG4B, CAMKK2, PRKCQ, MBTPS2, CHMP2B, FADD, PELP1, TM9SF1, FOXO3, RPS6KB1, CASP8, RAB24, CTSB, ATG16L1, EIF2AK3, MYC, CTSL, EEF2K, EDEM1, MAP1LC3B, ATF4, MAPK9, PIK3C3, MAP1LC3A, FAS, PARP1, FKBP1A, NCKAP1, HSPA5, PIK3R4, ATG3, CHMP4B, DNAJB1, ULK2, ATG10, NPC1, MTOR, ITGB4, TSC1, ATG14, GAPDH, BAG3, CCL2, RACK1, BNIP1, SIRT2, PRKAR1A, PINK1, IFNG, BCL2L1, TP63, CALCOCO2, MAPK8, SERPINA1, RB1CC1, DDIT3, GABARAPL1, ATG7, CTSD, SQSTM1, NFE2L2, GNAI3, VAMP7, PEX14, MAP2K7, RB1, MTMR14, SPHK1, HIF1A, BNIP3, CXCR4, RAB1A, CANX, CASP3, ARSB, CAPN10, BID, HDAC1, FOXO1, NAMPT, PTEN, EEF2, EIF4EBP1, RAB7A, LAMP2, DIRAS3, SESN2, CDKN1B, UVRAG, ITGA3, GABARAPL2, KLHL24, VAMP3, ATG2A, TNFSF10, ZFYVE1, BAK1, CCR2, WIPI1, HSPB8, HSPA8, CLN3, NAF1, CDKN1A, P4HB, RAF1, NFKB1, SIRT1, APOL1, TP53INP2, ATIC, HGS, HDAC6, PRKAB1, NRG3, RHEB, FOS, ATF6, DNAJB9, AMBRA1, ATG5, MAPK8IP1, WDR45, ERBB2, SAR1A, BNIP3L, ATG4A, FKBP1B, PTK6, CD46, EIF2S1, SH3GLB1, EIF2AK2, RAC1, NRG1, BAG1, NKX2-3, PEA15, RPTOR, STK11, MAPK1, CX3CL1, LAMP1, BAX, WDR45B, TP53, TSC2, EIF4G1, DAPK2, VMP1, GOPC, TUSC1, BECN1, BIRC5, ATG16L2, ST13, RGS19, CASP4, DLC1, ATG2B, WIPI2, PPP1R15A, EGFR, MAPK3, NBR1, ITPR1, RAB11A, TMEM74, ITGA6, CAPN2, PRKN, USP10, WDFY3, PEX3, ARSA, RAB5A, MLST8, ULK3, GAA, BIRC6, CDKN2A, ATG4C, HSP90AB1, CASP1, GABARAP, DRAM1, BCL2

Column: 41419_2021_4015_MOESM2_ESM.xlsx-160_autophagy-related_circRNAs-Host_gene_of_circRNA
Caption: rate (FDR) < 0.05), which included 34 upregulated and 843 downregulated circRNAs (Supplemental Fig. **S1**)  Supplemental Table 1
Genes (140): MAML3, PHLDB2, MAN2A1, FGGY, MKLN1, PICALM, CEP70, QSER1, N4BP2L2, SDK1, TRIM33, ZNF827, NFATC3, FGD6, SCLT1, MAP3K5, TTBK2, EFCAB13, CGNL1, MGA, ABHD2, ZNF148, ILKAP, ARHGEF12, SVIL, EYA1, UBAP2, EPB41L5, MARCHF6, TMEM165, PTK2, RBPMS, CRKL, CBFA2T2, UBE3A, ZNF652, LPGAT1, ZNF208, TNPO3, APLF, SWT1, SENP6, CAMKK2, MAP3K4, VMP1, NUP54, ATXN10, GLIS2, RPAP2, ABCC4, MTUS1, PUM1, ZNF532, HTT, PRDM5, UIMC1, CORO1C, SLC4A4, FANCL, FBXW4, GLS, UXS1, CCDC7, PLOD2, ZZZ3, FGFR2, ZFX, SFMBT2, FAT3, SLC8A1, COCH, CDC14B, PTP4A2, TMPRSS2, SHOC2, ZNF483, ACVR2A, PHF21A, RTN4, ZNF292, RSRC1, ASPH, GAPVD1, DCUN1D4, TMTC2, ESRP1, ARHGAP10, PHKB, MBOAT2, EPHB4, BMP1, TJP1, SETBP1, CCSER2, TUT4, ATRNL1, AMACR, C1orf116, KANSL1L, SEMA3C, MAML2, HPS5, ZBTB44, DOP1B, PLEKHM2, PCCA, PDE5A, PTPRA, FAT1, GLIS3, TBC1D1, ZNF577, PPA2, FTO, GSE1, ASH1L, BBX, BACH1, HIPK2, RAB6A, BNC2, SOBP, MAP7, MIGA1, SLC38A1, LRP6, BRWD1, ESYT2, KLHL24, ELF2, FUT8, TTC39C, RAB23, REPS2, LUZP2, FAM228B, CCDC126, ANKAR, PPP4R1, FOXP1

Column: 41419_2021_4015_MOESM4_ESM.xlsx-Sheet1-Autophagy-related_gene
Caption: predicts shorter BCR-free time (Supplemental Fig. S3B, C). However, the expressions of hsa_circ_0002100 and hsa_circ_000108**5**  Supplemental Table 5
Genes (86): CLN3, VAMP3, CASP1, DRAM1, TSC1, BCL2, EIF2AK2, HIF1A, CCR2, TP53INP2, ULK1, CDKN1B, RAB33B, MTOR, KIF5B, MAP1LC3B, ST13, CASP3, CAMKK2, ATG2B, AMBRA1, RB1, TSC2, ITGA3, NRG1, BID, PRKAR1A, NAF1, RAB24, ATG16L2, RPTOR, PTEN, ERBB2, BNIP1, HGS, CTSB, NFE2L2, ARSA, BCL2L1, GOPC, WIPI2, RAB11A, GRID1, EIF2S1, MAP2K7, RAB1A, GAPDH, PEA15, BNIP3L, ATG7, ITGB1, RGS19, ULK3, SQSTM1, MAPK8, HDAC6, DIRAS3, P4HB, EIF4G1, WDR45, ITGB4, SERPINA1, HSPB8, CX3CL1, PEX3, PRKCQ, CAPN10, ATG2A, SIRT1, FADD, SH3GLB1, WDFY3, IKBKB, ARSB, ATG4B, ATG5, ATG4D, MTMR14, ATG3, PELP1, FOXO1, NCKAP1, TM9SF1, CXCR4, RHEB, TP63
